Source: Rummagene, which extracts columns of genes from supplementary tables. Genes are given as human symbols even where the study used another organism, and not in the table's order.

Genes (141): NQO1 ZNF622 TXN SGK2 CASP3 FUT8 KPNA4 NONO ATRN PKD2 AKR1C3 MAPKAP1 ETV5 SOD1 GCLC UBQLN1 SETX GLRX2 KLF2 ADA TPM1 RWDD1 TMEM161A MSRB2 RPS3 PRDX6 ETFDH PRDX3 ABL1 ATG7 DHFR NDUFB4 PYCR1 PSIP1 TXNRD1 ATP2A2 APEX1 ADAM9 HMOX2 CYCS PRDX2 CAT LONP1 BAG5 HYAL1 AKT1 HBA2 FANCD2 PYCR2 MDM2 HNRNPM MAPK1 NUDT15 PNPT1 MET FBXW7 P4HB NDUFA12 GCLM GSTP1 PRKCD MB GPX1 MPV17 FXN PARK7 MGST1 HSPD1 TRAF2 PON2 NDUFS8 AIFM2 HSPB1 HSPA1A CDK2 PLEKHA1 MSRA NUDT2 PRDX4 GPX4 RHOB MTF1 SLC25A24 ARL6IP5 XPA EEF2 PSMB5 RELA JUN MTR OGG1 TRAP1 ADNP2 OXSR1 SIRT1 PARP1 SESN1 HNRNPD PRKRA BNIP3 XRCC1 NDUFA6 PPARGC1B APTX DUSP1 PPIF STX4 FOS FYN HBA1 PRDX5 PDLIM1 REST TXNIP PRDX1 PPP2CB DHCR24 PCNA SFPQ SRXN1 SIGMAR1 TRA2B EZH2 EGFR AIFM1 IMPACT TP53 PRNP ALDH3B1 G6PD NDUFS2 HSPA1B HDAC2 FBXO7 STAU1 UBE3A TXN2 EIF2S1 LDHA IDH1 PPP5C
Column: 12967_2022_3411_MOESM1_ESM.docx-0-gene
Caption: genes recorded in MsigDB, we obtained a total of 366 related genes, of which **1**  Additional file 1: Table S1. Showed the differentially expressed oxidative stress response-related genes. It obtained a total of 366 related genes, of which 141 genes were differentially expressed, including 22 up-regulated genes and 119 down-regulated genes

Paper: PMC9164398
